Paper: PMC5723149
Gene lists read by software from the paper's tables and supplementary files (Rummagene). Names were converted to human gene symbols, whatever the organism studied; row order is not kept.

Column: mv-v23-889.nxml--Gene_name
Caption: increased in M1 macrophages compared to M2 macrophages (14.7-fold, p=0.0012; Mann–Whitney test; Table 1, **Table 2**)  QPCR results for M2 macrophages-group compositionISYNA1MRC1VEGFSOD1HMOX1CATGPX1
Genes (7): CAT, GPX1, HMOX1, ISYNA1, MRC1, SOD1, VEGFA
